Paper: PMC9706707 (part 15 of 20)
Source: Rummagene, which extracts columns of genes from supplementary tables. Genes are given as human symbols even where the study used another organism, and not in the table's order.

Column: mmc8.xlsx-Pig-Unnamed_3
Genes (996): F9 MYOCD PRKD1 PCP4 C19orf25 PCMT1 SGPP1 ZNF609 NOX3 CHRNA3 DDX27 SLC25A28 IGSF21 AFAP1L1 C8B PYGB SYTL3 RNF114 CISH ZNF518A AKT2 NMBR SLC24A3 NXNL2 PAX1 LAMP2 CPLX4 SLC35F4 WASHC4 BSX ENDOG EVX2 NTF3 FLRT2 GALNT16 WFIKKN2 TMEM174 NTS SLC46A1 PPEF2 SLC32A1 LHX8 GRM4 NRSN1 BNC1 DRGX RBM46 CCDC172 LHX3 BMP5 RNF6 KCNK2 NPFFR1 LIG3 SLC10A2 GSG1 TMEM47 LBR WNT8A TTLL1 MIMS2 LRRTM3 MEPE EGR3 LSM4 PRRG3 SLC38A3 DBX2 SETD3 CCRL2 ARID3A SRPX2 MRPS22 SCG2 ITGB5 NAA20 IRX3 SQLE STK38L LRRC3B AGTR2 TACR2 AP2S1 PTHLH SNTG1 OSTF1 TCF21 CSRP3 SYT6 SGIP1 SLC6A2 MFSD2B PGM2 SORCS1 GATA4 MGAT3 AP5S1 TFAP2B KLF5 SRL PLPPR1 POLR2E LRRC1 CER1 SMIM18 MTRES1 EIF3F HOXC12 CPB1 CCR6 SNTN FGF16 RAB3C TNRC6C ENPP2 TTYH2 BCAR3 HAND2 ENDOU OPCML ECEL1 GLCCI1 ALG14 ADGRL4 TOX3 ATP6V0D2 FLRT3 PARP16 GPR137C IL6 ADRA1B PPP1R1C NAB2 DNMT1 GPR149 GDF2 SLC6A5 MTNR1A NDST4 KCNK3 RERGL ASXL2 TMEM101 CAB39 TGM6 EXT1 PNPT1 FABP6 PCDH10 CD28 ROGDI CHST9 OVCH2 IL13RA2 MAT1A FSHR PAX7 PIK3IP1 SEPTIN10 LRRTM1 SPINK6 MFSD11 BMP10 R3HDML SPNS2 SRPX LECT2 ALG5 IFT88 PIERCE1 TXLNG HRH3 KLHL1 PGD GPRC5C RCC2 KCNK16 PAFAH2 NPY1R RERG MAD2L1BP SERINC5 KCNJ3 CNTNAP1 KIDINS220 WARS2 NSUN2 SLC2A2 F13B GATB NKX2-2 EGFLAM HSPB8 CTNNA3 CBLN1 RPAP2 MDFIC2 YEATS4 TPST1 SPO11 KERA BARHL1 ADAMTS2 SCN10A RHOJ CLVS2 ZNF362 CCNI GHRHR NPNT MAS1 ASZ1 SLC3A1 GCM2 TAF6 ERCC8 TBX22 GFRAL COPS5 RBP3 GPR20 GPR26 TRIM29 CARTPT URM1 GABRP CLEC3A CGNL1 LRP1B SLC7A14 PAK5 PLA2G12B CAPRIN1 PDLIM4 TNFRSF19 ADGRG7 TRNAU1AP STC1 CDH15 SOX8 FEV LRRC38 TSPO TBPL1 WDR72 COL9A1 GPC1 KCNN2 PTPRF SUGP2 GABRA6 ST6GALNAC5 FAM135B SLC27A6 PDE1C SLC44A5 GLRA1 RASSF10 MSMP RNF4 NEK5 SLC25A17 EGR4 PMPCB ASIC5 TM4SF4 NDNF ASTN1 NIPA1 TMEM100 EML1 RPS6KA5 FAM162B TBX18 DPYS BRIP1 GREB1L FOXN1 JAM2 ARL14EP TNNI1 SCRT1 SPHKAP CHRM2 EPN3 HTR1F ANO6 CIMIP1 NCOA1 STRA6 GIP NOC3L RTTN PIAS1 KAT7 SLC13A2 BMPR1B POLR1E C2CD4C METAP1D PSMA4 ASB10 SLC34A2 GJA4 FAM13C INTS9 SYCP2L GABRG1 STRIP2 ECM2 IRX4 NDUFAB1 ANO4 KCNH2 NPVF ATP6V0B DRAP1 SPRY1 FIBCD1 ADPRM YARS1 CP MUSK RD3L UGGT1 SH3GL3 DCN CYP7A1 KLHL11 GLOD5 SAMD7 GLDN LACTB2 KANK4 MAP4K4 UACA MYF5 FASTKD3 SLITRK6 SMPX TMEM108 NSMF GPM6A SYCN SLC25A26 HS3ST2 COCH NOX4 MEOX2 MBNL1 ERI3 TINAG ERN1 LACTBL1 DAO PPP1R26 KLHDC1 SATB1 PDZRN4 NDUFB3 TMPRSS15 TRPV2 GARS1 NEUROD4 MRPL46 SLC26A3 VEZF1 ASB4 NXPH1 NRXN3 FIBIN NSUN7 CDH10 PCYOX1 ITGB8 LIG1 CA10 GPR50 LIN28B MDFI GPR63 FBXO21 CABP2 BUD13 VTA1 BNIP1 PTGS2 TLL1 PHF5A NSF TMEM50A MACF1 MPPED2 FASTKD1 SCNN1G SAG NPS TAGLN VMO1 CBLN4 MEAK7 TMEM86A GJA5 DNAJC22 RBFOX1 CLDN19 UBL7 RFX5 HSPB3 DBT ST7L HMGCLL1 DMRT1 VPS39 RAI14 FADS6 FABP4 PARPBP NLRX1 CELF3 VGLL2 SLIT2 IGF2BP1 FOXA2 GIGYF2 PHTF2 NR0B1 ALX1 RNF144B THSD4 C6 NXPH2 GUCA2B LRRC52 CDH8 RIF1 TH TMEM26 IP6K3 TTI2 FERD3L ADAMTS3 ACHE JMY RBM15 MSTN GABPA VSTM2A MAX BARX2 GP2 CA7 CDH2 ERLEC1 HK1 KDM8 VBP1 IFT52 KCNIP1 PPARG TRIM41 SLC5A12 RNF180 CIAO1 CNRIP1 CFAP69 INHA LRRC4C COL1A1 KIRREL1 IL9 ACSL5 ENPP3 HOXB5 SLC35F3 MTMR9 SEC14L1 SMAD3 ARPP21 BEND3 ARHGAP1 WIF1 ATP12A CLVS1 TNFSF11 KIF3A PDZRN3 SLC7A10 SLC17A5 TCF15 PANK1 OPN5 SSTR1 TMEM207 CDH6 SRFBP1 EGFR NPY5R ADCY8 ACTR1A VSX2 CNOT4 DUSP10 SLC12A5 GPR139 SAAL1 EIPR1 SLK DCLK3 ST8SIA2 PROK1 GABRA1 SYNPR TAC1 CIB3 TCN2 C2CD2L CA8 DQX1 SPSB4 SMTNL2 TSLIG2 EVX1 IL12B MLST8 SLC5A7 SOX17 CDH11 C1orf52 YAP1 PIK3CD NUP85 PHYHIPL ADCY2 SEMA3D ASAP3 EIF4B PRPF8 CLRN2 LRRC47 EIF3B NCSTN CDH18 FEZF1 RBPJL RIMBP2 ZNF536 ACBD7 TENM3 VGLL4 SLC31A2 UPK1B EMX2 WNT7B EFNB2 ZMYND12 GEMIN6 FGL2 NTN1 FZD6 DRD5 OSBPL11 SOX14 LRRC73 MAL2 SIRT5 RALY MYMK GPM6B MED24 GC AVL9 AKAP8L SCYL3 TMEM179 NR5A1 GRIA1 PLSCR5 FTMT ADRA1D ABCA3 LMO2 IGFBP5 SLC39A12 FGF6 ZNF385B SLC6A15 RAB2A PLA2R1 PRKAR1A TBX4 HMGCS2 CD47 CAMSAP1 CPE BMP15 HERC4 JPH1 KCNJ16 ITGA8 EN2 RABGAP1 GPR158 APOH TUBGCP3 LMLN C8A OAZ2 MON2 PANK3 RELN MYD88 MINAR2 SERTM1 TTC29 GALNT12 CAPRIN2 DRG2 ZW10 STK32B ZPLD1 SLC20A1 CLCA2 CMIP BRINP3 LEF1 SH3TC1 GKN2 NUP98 HOXD8 STRN SORCS2 NDUFS3 LHX5 RIN2 PPM1H ALAS1 DMBX1 PDGFRL CHRDL2 MYF6 TFF2 PIGF NWD2 TAAR2 CELSR2 PLCZ1 TST PWWP2A PEX12 KCNRG MATN4 DESI1 POU3F4 MCC SPINK4 POP5 PTPRZ1 ERC2 RSPH1 GCG RAD9B ANKRD1 SGF29 MTF2 HOXD12 KLHL40 SIK3 AHSG STK39 FGG PIK3C2G CCDC127 OTC MALT1 SOST LEPROTL1 VEGFC BARHL2 SNCG AUP1 MC2R FBXW7 CACNG2 ROBO2 SLC18A3 CRTAC1 ESRRG CFTR FOXM1 SACK1B PTPRQ NKX2-1 R3HDM4 ASB14 VAT1L G6PC3 RFC1 NKX1-2 CHRDL1 FSTL5 ASPHD2 FABP1 CRX FAM117A TAGLN3 GABRA3 EIF2D SLITRK1 ZER1 HAPLN1 ADRA1A STOX2 TIMM50 IL1RAPL2 ARL15 ADGRA1 IDE SRGAP1 GABRA2 ZBTB44 CDH7 CDON ADIPOQ HHLA1 SPAG9 NPAS2 CACNG7 LRRC15 SEMA3E PDE10A LRP2 NEUROD6 HOXC13 CFL2 ATG9B PCK1 G6PC2 C1QL2 ESYT3 ITGBL1 LMX1A EEPD1 RBP4 BRWD1 OLFM3 CTSH ADCYAP1R1 ACTN4 PMP2 ATP6V1G3 CBLN2 HOXC11 TTC3 MIPEP NMUR2 RNASE12 ISL1 JADE2 CDPF1 HRAS DOP1A CAMK4 SMPD1 HTR2A MTIF3 PPP1R3A AMFR DMRT3 HS3ST5 RUNX1T1 KIF2A HUNK LAMTOR2 ADRA2A POLR2C SLC17A6 SLC24A4 CAPN6 MACO1 SPATA16 MGAT4C WDTC1 TMPRSS2 FN1 SLC5A8 ASB18 ODF1 BMP7 GLT8D2 RAB17 FREM1 FEZF2 SMYD1 ARSA POLH ATXN7L3 ATE1 AQP4 AKAP10 TDRD5 KLHL26 TENT5D LY86 LRP2BP PTCD2 NSUN6 LGI1 ARFRP1 GTF3C4 LHX9 CCDC134 AP5M1 FCRLA CYYR1 MDH2 STK40 ZIC3 CD164L2 KDM5A DPP10 KCNJ6 SYT12 NGF GNL2 EBF2 EPHA8 MXD1 DNTT SH3KBP1 LMAN2 ZIC1 PARD3B UBE2K SYT4 MARK1 TRMT11 EPHA2 DLK1 GK5 PCDH19 TRIM55 CADM3 CFAP70 PEX6 OPN4 DPM2 DLX5 APOA4 POR PLCB4 AHSA1 COPS7B LEMD3 SLC25A29 PTN DHX40 BPIFC EME1 PRDM6 STAU1 ICE2 BAIAP2 TMEM252 GJA1 GPI CLSTN2 MAPRE2 ZDHHC4 PHLDB1 TMTC2 IRX6 FBXL7 TFAP2D NALCN TECRL MAFG CLDN14 EFL1 MED18 ELF5 VAX1 PRLH DLX6 PEBP4 CCKAR TINAGL1 CFAP144 CMKLR2 SSX2IP CHAT ZFHX4 HTR2C IGFBP1 DHRS7C ZC2HC1B HDGFL2 DYNC1LI1 GRIA2 DYNC2LI1 MYPN DISP3 DBX1 ANO3 TNMD KIF6 FGF5 PIGU FNBP1 PRDM1 ZDHHC18 SMOC2 AOX1 APOBEC4 DHX8 STAT4 PTPN4 SYT10 PLD5 ENOX1 RASGRP3 DPT PDCL2 RBMS2 LHX1 CPSF4 SOX9 SDR42E1 GRIN2B CHMP1A THG1L GFRA1 PENK GFOD1 STC2 FBP2 GRIK3 TYR LZTS1 CRYBA4 SPAST HELT CFAP221 OPTC TBX5 FANCI IRS4 SCGN PLA2G4F VCPIP1 EPHB3 STXBP5 KPNB1 CDKL5 PPP1R21 EFR3A SLC7A2 CD79B CRH GABRG2 MED20 SOBP INO80 LYSMD3 PRRX2 FUT9 EPYC HDAC4 TIFA MYO6 PIK3C3 CNGA2 HRH2 SESN3 HCN1 HNF4G SST FBN1 DARS1 ATF7IP FBXO8 ZSWIM7 CDK10 VAV3 GYS1 GAL SLC25A22 CPSF3 CNTN1 KLRG2 ITGB1 KCNJ8 FGF10 REEP1 IYD RGR

Column: mmc8.xlsx-Pig-Unnamed_4
Genes (997): GIT1 TIAM2 MAPKAPK3 PHOSPHO2 CCDC127 NGF UQCC1 YWHAH PCP4L1 SEC23B ZP2 GPAM NRP1 REEP1 NTMT1 ADAM17 EHMT1 ARSK SLC26A8 CRY2 MNS1 RNF166 FIG4 YIPF1 WNT2B KRT23 YPEL1 TMA16 NDUFB10 MYADML2 TRAPPC3L MAPK9 WNT6 DES AGTR2 IMMT SLCO2A1 SLC18B1 HS3ST5 PTPN3 LIPA ANKRD61 JAKMIP3 GET1 SEC62 RPRD1B LOXL4 H2AZ2 CCBE1 GLCCI1 NDUFS1 PDPR PANK4 SPINK4 DQX1 MCMBP SREBF2 NEIL1 NKX2-5 NKX2-1 MELK PARD3B PRLH NOCT PGGHG GAS2L3 DCTN3 SLC8A3 DERL1 UBE2Z IST1 FAM117A MREG RNF122 RARG ILF2 RAP2A RBP3 SLC9B2 ISLR2 MCRIP2 SUPT6H NIF3L1 MAP7D1 EHD3 GTPBP4 DDX25 BNIP1 PLD5 AKAP12 PLPP1 KIF5B ZBTB46 SYAP1 ZNF367 CYP2U1 MTMR11 RCHY1 ERC1 NUBP2 SLC37A1 MVP UBE2T GEM ATP2A3 VEZF1 CAMKK1 RARRES2 WDR18 NKX1-2 NDUFB9 TRIP4 SMAD1 CLMP PHYHIPL SLC25A20 ARL4A SEMA4B PHF21A COPB1 ABHD8 LRRC38 CUL3 PANX3 OSR1 IRX3 ATP2C1 CDH8 SUGP2 ZBTB35 SNX25 PMPCA CLRN2 DUSP6 PMS1 CHST8 CWC25 CNEP1R1 WDR81 FOXA1 TUBG1 PSMB3 ATOSA YBX1 TRIM28 CNOT9 IL7 RAPGEF2 GATA6 EPS8 POLR3A CRY1 DOK2 TMEM9B TEKT3 PIPOX NUDC SYCN DCLK2 RNF182 TPST1 GTPBP3 HCK CAPG SEPTIN7 CLP1 FANCD2 RAB40C TMEM59L ARAP3 PEX1 SEL1L MTRR MPC2 MIEN1 TMCO6 SULT6B1 FN1 EPC2 TMX3 ARMH3 TMOD4 MRPS10 LPO HACD3 KCNA4 SYT14 SPDEF EEFSEC CAPN1 SEMA4D GAP43 PIK3R6 PDLIM4 CPEB3 GYG1 RMI2 ZNF423 HRAS TRAF4 EMG1 PPP1R37 MPPED1 IQGAP3 FMNL2 L3MBTL2 IL13RA2 PXN CHGB PTK7 PPARGC1A SMPDL3A ARPC5L CDH20 TGIF2 ANKRD27 PSMD7 UBN1 ENTPD5 GTF3C3 ITPRID2 LACTBL1 TBR1 RIPK4 HCRTR1 SLC6A6 SEMA3G CCR7 RFX5 TYR ZBTB7A PTPRA RPL11 ELOVL4 PNN TRNAU1AP GATB LETM1 TUBGCP3 CARF KIF1A ZDHHC6 ITGA6 SIRT7 STK31 PPP1R1A SGIP1 MKKS CKMT2 TRIM25 MIIP GLCE HOXC12 KBTBD2 PFKP MEPE UGCG MCF2L GNAI2 PAG1 UNC79 GPX7 SEC24D TRMT11 NELFA BBOX1 ITGA2 TMEM245 PIK3R5 NUDT12 NPC2 IKZF1 LRCH3 BSN PLXDC1 TLL2 KCNH4 EBF2 HHLA1 GATD1 COMMD5 SNRPC UAP1 GADD45B ELF5 KCNJ8 IGF2BP2 ECSIT VAMP7 TSPO LHX9 DDX54 STARD5 ABCD3 ARHGAP24 UST VPS13C IL22RA2 RAB3IL1 ISLR RASSF8 ELL2 RSPH9 LMO2 SLAIN1 CALB1 BARHL1 SERBP1 RGS5 LSS STAC3 MEF2D TMEM259 NOVA1 MED16 APPL2 PENK CTSC PSMB4 LHPP ACSF2 ZNF148 NEXN CLEC16A PLEKHA1 WDR75 SGF29 WARS1 MYH11 ARHGDIB NTF3 ARL11 AKAP10 RYBP CCDC126 RXRA PSMC5 EP400 DNAJC24 CTNS SMG7 ISYNA1 CSF1R CAPN15 CLIP1 CHMP6 PUF60 IAH1 BEND3 ARHGAP6 LENG8 PRDM13 GHRHR SNX9 CISH TOM1L1 SDCBP2 OSBPL3 RND2 PARS2 PDLIM5 DCAF5 CRABP2 HTR1B NPTX1 TMEM140 PARD3 RNF114 POLR1E C1orf210 ABCB10 NUP107 KIAA0930 NPR2 PUM1 CIB2 MGAT1 PPFIA2 EXOC1L PARP9 TTLL12 HES1 PPP1R3B VMP1 PPP1R8 HERPUD2 PPFIBP1 RAB39B IDH2 SPOPL MIER2 ITGB2 AZIN1 MAD2L1 UBN2 PSMD11 CHST2 SMTN AMIGO1 PHF13 PRXL2C RD3 BRD2 BARHL2 FUCA2 UFSP2 ATP1B1 SFMBT2 MFSD8 SEMA6C MCTP1 TAT FMN1 YTHDF2 METRNL WDR47 DLEC1 ALG5 SLC25A13 CEBPZ ROR2 ANKIB1 LAMTOR3 KCNH5 KCNJ15 PSMG4 MOSPD1 ATG9B IARS1 CDON AGMAT RBP2 EFNB1 MFNG RSPO1 SUMF1 GFI1B GJC2 WT1 SMARCA1 ITGB1BP1 TCF12 PPM1F EMILIN3 FNBP1 AMFR SNRNP48 FERD3L NARF FOXK2 SYDE2 ARSA PPP1R13B LEAP2 WNT11 USP38 FSTL5 INTS9 SMARCC2 STK25 PITX1 USP7 EVC2 TTC21B EDNRB TBC1D20 MGAT5 FGF6 SPNS2 ZNF395 DAGLB TMEM263 ARHGDIA NAF1 NMUR2 CAND1 TMEM184C LPCAT1 RFX8 AP2A2 DENND2A WAC PCNA CEP95 NCOA6 TAAR2 CFAP68 MAEA SLC35B1 SLC18A1 SPART DNAI3 NDFIP1 DRG2 PCCB CCSER2 PDXP DTHD1 AMOT GUCY1B1 RPP38 WDR89 CIMIP2A TAC1 SYPL2 CLK2 AGXT2 KCTD20 DDX55 SMAP2 ZDHHC13 CREBBP PDHX MRPL50 AGTPBP1 ZNF536 ZBTB38 SAMM50 ADAMTS7 SRL RAD52 NCOA1 ERLEC1 ZWILCH TAF3 SNW1 DIRAS1 GPR20 XPNPEP2 PTPN11 HCN1 LMNB2 MSH3 INIP SPIRE1 LPAR2 LAP3 DMRT1 TMEM161A CCDC28A MAEL TMEM65 KANSL1L HNRNPH3 SMPX NDUFAB1 TDRD9 TMEM240 SIPA1L1 COQ8A MSMP DRAP1 GJA5 IDH3A CAPN3 SMAD3 FADS6 RPTOR GORAB RAE1 PRDM1 NCF2 PCDH17 CASKIN2 EGFR APOOL ZBTB49 SLC5A6 PPCDC NPRL3 WDR74 MYO1E RLIG1 LDLRAD1 MT4 CCDC148 SEC22C JAZF1 ONECUT1 ANXA1 CTNNA3 FGL2 MCOLN1 TCN2 CCDC170 SRCIN1 TKFC PRELP SLC39A13 ZNF687 TMEM53 PPARD FBN2 LEMD3 ARIH2 ACACA ADAMTS9 RBPJL AARS1 NUS1 OSER1 LVRN CDK5RAP3 SPRYD7 PGGT1B CDCA3 NCDN PRRG4 MC2R EIF5B KCNE5 GGPS1 ADNP APOBEC4 ESS2 LARP1 LHX1 KCNN2 CALU FEZF1 ADCYAP1R1 MPZL3 SLC5A9 PGPEP1 NGLY1 ADGRB1 RNF126 DCLK3 TRIO TSPAN12 TSEN15 KLF15 ABCC5 SESTD1 METTL6 FHL2 EGR4 CAMSAP1 AP5M1 CDC20 PRKAA2 VPS41 TXLNA PFDN1 SLC9A2 EVL HPS3 SLC27A4 IL10RA RIT1 WDTC1 BCL6 FAM53B MCC CSDC2 FRMD6 PRR11 NDUFA8 EPHB6 CHKA TRIM41 HARBI1 NRIP3 CLUH NRSN1 RNASE12 TBC1D12 KCNG2 QPCTL SPG11 TLR4 IHH SCN4A PRIMPOL ATPAF2 SIRT1 CWC27 TTC39B DSG2 AP1M1 EXT1 GBA2 AIG1 ZDHHC4 ZNF462 TAF4 TBC1D19 RLIM COCH DAB2 EML3 SLC66A2 CREB3L2 RORB KDELR3 PLA2G2E KCNG3 PARPBP PVALB FAM131A MBLAC2 F9 PTPN21 ADCY1 SERTM1 SORT1 FAM184B CNGA2 PKN2 TFCP2 GCM1 DHX8 SFPQ PPIC EMC1 ACOX1 RFC3 GLRA3 SYNPO2 KCNIP2 NTS PTPA ATP6V0B IREB2 IKZF5 AQP11 DPF1 DLD UBAP2L GMEB2 RPUSD4 SEMA6D NFYC TBXA2R B4GALT1 ZMYND10 GPM6B KIF5A IL6ST GPR139 MRPS23 FRYL LLGL1 SCIN SLC39A12 GTF2H3 PDZRN4 TEPSIN RMND1 EXOC3 PHLDB1 DCUN1D4 TTC17 PRKAR2A VIM SLC28A3 CCT5 CAP2 PTGFR MPZL2 ANKRD40 KDM4B CRTAC1 WWOX SACK1H PYROXD1 CCNO GFM1 CXCL14 ARMC1 TSEN2 ACE2 CERS2 ADAMTS2 SRSF11 C18orf63 CACNG3 ZBTB18 GTF2H5 SGPP2 MAP2K3 PPIG NDUFS5 SMOC1 BTBD2 AGRP PPP1R1C CDH7 MIOS MT-CO1 SYCE3 RPS6KA3 ANKRD16 NUCKS1 FERMT2 FH CBLN2 BMP4 TYSND1 PSMB2 VEZT CHRM5 SPTLC1 ANKRD29 PKNOX2 TPPP3 RIC3 CPED1 KLHL4 CALHM1 SRI CDH23 ULK1 SLC35G1 SPDYA PLXNA1 SCRT1 GRK5 CENPP LGI1 CCDC88C GCN1 FHOD3 BORCS5 SPP1 EEF1A2 CSTF1 NR2C1 RPP30 CIB1 OTOF CD164L2 CHMP2A SIVA1 CDH13 ASB4 POSTN SIX3 PPP3CB CFAP77 RASGEF1C TIPRL ENOX1 TRMT5 MID1IP1 RELT PHF14 ECRG4 FOXN1 ASB13 TMEM132E CFAP45 KRR1 SGCA SLC38A3 POR DCTN2 NXPH1 HADHB ERMN NXPH2 NOA1 IER5L ARHGAP29 COL1A1 TMEM52B GCM2 RAP1GDS1 GSDME ZC2HC1A DTNA NOS1 SYT7 SP5 GDF5 PLEKHA6 CABP7 WASF3 STT3B CDC73 C12orf43 GFM2 NGB MVK MIP RNF20 TBX22 LASP1 ITGA11 ARHGAP17 EHBP1 PLK3 CNN1 DAD1 FARSA MET FGF10 ZDHHC16 CTNNB1 ENO4 VPS26A HOXB2 LIPC IRF8 GFUS ZNF598 RGR TH EME2 KIAA1549L LEMD2 TRAPPC3 DNAAF1 DYNLL2 TRPC4 KCTD16 EIF3E GAR1 NMBR MARK2 DLG5 PGS1 FZD2 PROK1 CEP43 SGPP1 TXNIP TACR2 ACSM5 TWSG1 ACVR1C EIF4G1 ACOX3 SUN2 PHF19 SLC6A1 GMDS CHCHD1 RAB1A YAP1 FGF5 NBR1 NIT2 IGFBP1 CRYGN SCYL2 PRSS35 GPRC5B ZMYND11 NPS RANBP3L METTL3 DNAJB12 LRRC2 KCNIP1 GRM4 DCTN4 VWF CCNL2 MAPK1 NR6A1 CTPS2 TMEM120B HAT1 SLC2A13 VEGFC BCAR1 TIPE1 TNFSF8 SPATA7 NRXN1 TMEM131 TBCD AP1B1 STAM INHBC SRMS DECR1 EDRF1 C1orf115 DGKI IFFO1 ARL15 WNT3 GPR50 HOXD10 DDX51 MYO3B REEP2 EIPR1 HDAC7 VIP C1QTNF2 PDGFC VPS35L CFAP70 SETBP1

Column: mmc8.xlsx-Pig-Unnamed_5
Genes (996): DCP1A DMRT3 SH2B3 PELI1 RPRM THUMPD3 GPSM2 RAP1GAP2 SYCN USP2 RALB MGAT5B RAD51 CHST8 SEC63 PIAS1 SCFD1 GFRAL IL15 ABCB9 ERC2 LRRC38 MC4R PAX7 FLRT2 METTL5 CHN1 RTKN2 PMCH SOSTDC1 PREPL BAHD1 PROK1 CCDC126 FAM180A NXPH4 TBX22 PKD2L1 CNOT8 ZSWIM3 OPRL1 TFAP2B MFAP3 GDF2 RPRD1B MLST8 PPP1R3A FH KIF15 KANSL1 SPO11 DNAAF9 UBE3A CEP89 CLPS MOB3B GPD1 NDNF HADHB BAIAP2L1 CALHM1 RTF1 MED11 TMEM168 MAD2L1 WDHD1 LHX5 ECPAS SCN2A ATP6V1B2 GRSF1 BMP3 SULF1 TEAD4 BUD23 PCP4 ERAP1 RAB3IL1 HELQ PANX3 TMEM161A CER1 ARID2 MKRN2OS PCARE NPS DAPP1 FOXN1 BANP USP34 KLHL1 NFE2L1 PFKP TMEM207 TPP1 SIPA1L2 CYB561A3 NPVF ARRDC1 CYP1A1 MICAL3 MT4 SAMD11 CYP1B1 ODF1 BCS1L RAB3GAP1 DHRS3 TLCD4 ZZZ3 EXOC7 LHX1 GJC2 PEX5L SLC5A5 SCAMP4 TLK2 ASPHD2 TNFSF15 AMIGO2 JAKMIP3 CHRNB3 YEATS2 CZIB FAM161A DBX2 PLSCR5 TECPR1 RSPO3 POLR1B MDFI FBXO15 MRPS12 FRS3 IGF1R FGF20 BMP15 GINS3 KIAA1549L CUX2 BBOX1 TAAR2 TRPC4 EXTL2 BARHL2 FIBCD1 OVOL1 GRM7 IWS1 SAXO6 SERPINF2 IGFBP2 MINDY3 GHITM RNF111 SNED1 FERD3L LAMTOR3 ZFAT NOC3L CTXN2 CMTR1 TYRP1 EOMES OLFM3 CENATAC PLEKHA5 SCN10A DRC2 GPR50 COCH KIF18A PACSIN1 CDH10 LDLRAD1 NTMT1 CMKLR1 EYA1 DEGS2 GLRB ALS2 GPR18 NCKAP1L DYNC1LI1 ZBTB1 E2F8 SLC6A2 HGD MYF5 STAG2 RPAP3 MICALL1 TRIP4 FGF6 STK40 CRYBB2 EVX2 BIN2 WDR89 CLMP RNF19B LRPAP1 SOST PAX5 GATAD2A YPEL2 MDFIC2 CANX KCNA4 WAC RAB30 KIRREL3 CLINT1 TM4SF1 RGS18 VSTM2A NSF CD164 CDC27 ADGRL2 LRRC39 TFB1M OGA P2RY6 KCNJ6 PAG1 SLC4A8 PPP2R2A ADAMTS12 HOXD12 TENT5D SP5 MASTL AKAP10 NUP205 SLIT2 CBL FTMT SLC7A5 ANGEL1 TBC1D25 MRPS10 EPHX1 MMEL1 ANLN SRM ZNF106 USP5 ZNF827 LRBA GATB FANCF UNC119 TUBGCP5 XPNPEP2 FTCD SUV39H1 OVOL2 NHERF4 DMAP1 CPD SUSD1 TAGLN3 SEPTIN7 DNAJC27 ALG11 SF3A1 NMT2 SRSF11 ITFG2 GNB3 TSPAN14 FEZF1 DDX55 RCC1 RNF2 RHO SEPHS1 CDC37 AIF1L PPFIBP1 DAB2IP SUSD6 SLC26A5 SLC2A6 CYP39A1 SLC25A13 DESI1 SORCS3 SCRT1 ARHGAP31 PAH CHEK2 BZW2 CBLB LRRC10 ACBD7 TBC1D15 GRIFIN EBF2 MST1R BCAN UPK3A KCNJ13 NOG GRIN3A MINAR2 COMMD10 NPTX1 DRGX RBPJL GKN2 RNF32 SLC1A4 PSMD6 ASIC5 AFDN KIF23 SPDYA HOXC10 ST6GAL2 ACAN MAP2K6 DOCK4 GRIA2 DPYSL5 ERCC6L APOD FAM91A1 GRAMD1B TMPRSS7 NPLOC4 CEP85L PLAG1 ABLIM3 STOX2 TNRC6A RERGL TYR GRIP1 RRM2B HNRNPU ERP27 CACYBP MYPN CNN1 CDKN1B EIF4G3 ILF2 PTH CSF1 HAND2 PRKG2 MFAP2 DLX5 SLC38A12 ATRNL1 AFMID KHK CYSLTR1 HJV BARHL1 PTBP3 LMNB2 FANCD2 DPEP1 MYOZ1 CUL3 OGN TRMT13 TMOD2 MST1 ILDR1 MGAT1 ADGRA2 GIP MFSD1 SHCBP1 SMARCAD1 SAMD7 PRDM13 VPS45 INTS7 MSH2 RABGAP1 RASGRP3 DDX46 ACSS1 ZNF777 PCYT1B FRRS1L TMEM114 GPR142 HOXC12 SLC39A12 PRR14L FGF16 POP5 POU4F3 SLC38A3 DMRTA2 TFAP4 DRD2 HS3ST1 MGME1 LONRF3 GPR20 TMEM41B SOX14 DHRS9 TMPRSS13 PTGR1 KRT12 RYK BORA SERPINE3 AP1B1 ICA1 ERO1A MMP9 BMPR2 SNAP91 CYB561D2 NKX2-2 VEPH1 VIPR1 OPN5 FERMT2 WNT5A EPB41L3 NPTN HOXC11 FMNL3 DES NTPCR BSX INPP5F DCUN1D5 FURIN CAMSAP2 TRIO TGFBR2 ACAP1 TP53INP1 IRS4 BNC1 ORC1 HNRNPA0 HSPA9 AKT3 PRPF19 GRIK2 ZZEF1 ACSL3 KCNH5 RAB10 DUS1L MATN4 IRX5 RBFOX1 BYSL RXRG DRD5 LSM14A WNT1 WT1 DNAJC7 AGTR2 NPFFR1 SLX4 WNT6 BCAP31 SMARCB1 A4GALT OPN4 PLA2G2E CCT7 FKBP9 FRMD4A PDCL2 RBMS1 MPDZ RORC NUDT21 SMIM18 INO80C AIDA KLHL25 TRH VASH1 SLC6A5 EME1 MCOLN3 ARID5B CSDC2 CACNG5 DNA2 ARNT FAT2 ARHGAP18 RAB33B PIP5K1C PTPN5 SAMD4B VDAC1 COL5A1 SIRAL1 NKX2-5 VSX2 GYG1 ESCO1 LRP2 JCHAIN GRID2IP ANKZF1 SMPDL3A PPIL6 GPR82 SCAP CDK17 PUM3 RPS6KA1 FASLG CHD5 ICOS KCNA10 TMOD3 PRDM14 CIMIP1 C1orf198 TTK SP3 MSMP ATM PLPP1 STMN4 DYNLRB2 EMX2 FAM222B PIP5K1B VCL BMPER FABP6 GHR EPYC VTA1 FCHSD1 CHAC2 FAAP100 WASF2 PBRM1 KERA TMEM39A IL9 WDR12 INHBA EN2 TICRR ADGRG5 TOP2A NUP107 DFFB TIMM21 SRMS HMMR TBX3 ALDH4A1 TMEM63B RAB6A TMEM183A TUBD1 KITLG CABP7 GNG13 ASPA ZBTB7A SLC8A2 FEM1C NSD3 G2E3 DCLK2 RBBP5 CDC20 FKBP5 CAMKMT IRF7 YY1 INPP5D TSHB MTF2 CILK1 RSPO1 NUP98 GALK1 P2RY1 SLC6A15 GTPBP4 NDUFA10 POGZ SLC18A3 PRDM16 CTTNBP2NL MRPL47 RET MYCT1 SEPTIN9 CFAP69 OPRM1 SEMA3G STX6 CFAP45 IPMK POLQ SPEN MAMDC2 ZBTB49 KLHL14 IKBKB DLX2 LZIC SEPTIN8 MAP3K9 CLK3 WDR75 FAM13C PPP1R27 DENND5A NOC4L ARX CDK10 TADA1 KLHL26 GJA4 STAMBPL1 COL8A1 GK5 FTSJ3 LYPD6B KIF4A NUP210 GRIN3B CACNG3 STK4 RGP1 ALB SHISAL2A KIAA1217 RMI2 P2RX7 LHX8 ARSA TMC7 TNFRSF9 USP49 CHRNA6 NOX3 ANXA6 SLMAP PUM2 NAXE RBBP8NL NKX2-1 RAI14 AASS MYBL2 LRIT1 CELF3 ZNF711 MRPL50 NSMCE2 CYBRD1 CACNB1 MAPDA ZC3H18 CDH22 TFAP2D METTL8 SPHKAP LRP8 ORC3 GFM1 IPO5 CHAT VPS36 ARHGAP35 RAPGEF5 DYTN DOP1A CERS6 ATE1 LZTS1 MKKS ALDH1A3 SLC9A1 PPCS ZMAT4 RGR MEIOC MAP4K5 LRFN2 GRXCR2 ACSL1 BORCS5 PFKM AGK CLCN3 ZNF346 TENT5A BIN1 HAND1 GORASP1 PLCG2 RNASE12 HOXD13 BBOF1 PFN4 GPR12 ASB18 SDAD1 GABRA6 RORB USP33 TGFB1 KY CERK CRKL ZFAND1 HOXB2 SULT6B1 AMBRA1 RPN2 ANO10 COPG1 JAG1 EMP2 FAM131B SLC37A1 PRMT8 IFT81 PDC SST RAP2A HSP90B1 CYTL1 MRPL18 SLC35D1 XRN2 UBR5 ING2 BPIFB6 KCNV2 ISYNA1 UGP2 IDH2 GCG IYD LRIT2 DENND2D MMS22L PUS1 ZNF521 GAREM2 LZTS2 CAMK1 HOXD3 FRMD6 SBNO2 MYL11 SLC17A6 SETD4 RANBP10 MRE11 IL10RA BRF2 LRIF1 DUS4L SIX3 ADPGK SLC25A3 PUS7L C7orf57 TRAK1 CCNI FEZF2 PSME3 EPHA8 COLEC12 PTPN3 CAPN7 LACTBL1 NFKBIZ PLLP WDR4 MAP3K6 COMMD5 ATP8A1 SMURF1 TRIM9 TFCP2L1 RNF182 TSHZ1 GALC BAIAP2 EVX1 IFT56 DRC7 CMTM7 CALHM3 YWHAB GJD2 ALKBH4 WAPL CLYBL MT-CO1 LPAR4 GPI PRR5L UHRF1 CLRN2 FGF9 TXNDC9 EPHA5 SEMA3B IFNE HRAS HRH3 PTPRS MDGA1 CD79B GABRG2 ACAA2 METAP2 LMBRD1 PIF1 CEBPZ FUT9 PRDM11 ARMC9 ATP6V0A4 GINS2 ZYX SEMA4B CPT1A MFSD8 HHLA1 GUCY1B1 IFT54 GALR2 LRFN1 ESF1 PTPN6 SEC62 WNT8B PNPLA8 USP44 ANKRD1 A1CF ADRA2A CENPM SLC19A1 ZBTB46 MSI1 FBXL18 JCAD RPP25L SLC35F3 CSDE1 RPE65 RCC1L TLX3 ACVR2A TMEM51 KCNQ2 MYCBPAP GCM2 ORC2 SDCBP2 SPNS2 WIPF2 SMARCA2 TCF15 AK1 DNMT1 ZNF385A VWC2L HAPLN2 PHF20L1 HOXB4 RCC2 AGL ACVR1B TANC1 GPR26 SARS1 EIPR1 SPRY1 COQ10B VAX1 TH TPD52L2 MEPE RGS21 HIPK3 PABIR2 TPP2 SLC32A1 RAP2C DIPK1A CERS3 GRM4 OVCH2 FGF18 RDH14 FEM1B PIWIL1 DHX8 LRRC18 RGS6 MTFR2 GPX8 NDST3 RNF126 LRRC42 FAM162B RIOK1 COL14A1 CHMP2A ING1 GFI1B KAT7 FAM8A1 KIDINS220 USH1G ALX1 HAPLN1 IL19 KSR2 TMEM161B SNW1 GPR149 AP2A2 RICTOR NR1D1 SERPINB5 KIFBP ZMYND10 NPY COQ4 TSPAN12 LGR4 PIK3CG PGD CYLD GPR139 USP8 TECRL NETO1 SEMA4C DDX5 LRRC52 HOXB13 LAMTOR2 INIP CISH GPSM1 PAX6 OTX2 FBXO4 MYOZ2 GCNT3 ETAA1 MOB3C MSANTD4 C1QTNF7 CARTPT ELF5 DNAJC6 COLGALT1 SEMA5B DMRT1 MTNR1A NEUROD4 SPOCK1 CCNF BPIFC SPATA2 BBS2 VGLL2 DENND6A PCYT2 AGT BACH2 ZNF618 SCYL2 PI15 KLHL38

Column: mmc8.xlsx-Pig-Unnamed_6
Genes (998): ACER1 RIOX1 DNAAF1 YTHDC2 AGO2 HSD17B4 GSTCD ZWILCH TRMT5 RNF214 KCNN1 PLCD3 PCCB TRIM55 DYNC1I2 COL26A1 CNOT6L BFAR PKNOX1 ASAP1 DTNA QSOX2 PHB1 CAST RGL1 RSPH1 RGS10 PAK2 WNT6 GTPBP4 DNAJB12 HSPA13 DNAJC7 TMEM9B ARHGDIA TYRO3 MAU2 ADCY6 ITPRIPL2 ALG6 STAM2 GNPTAB XKR9 CANX LARS2 TFRC PRKAR1A CYSLTR1 AGTR2 GPRC5C HSPH1 NUMA1 MYBL1 LONP1 TFAP2C NDRG4 NCK2 TBX3 HEATR6 RHOJ CMTM4 YIPF4 FABP1 GPRC5B PTPN9 SNX25 VPS26A SNUPN MTFR1L IL12RB2 DDAH1 ZNF618 PAX5 CEP85L IRAG1 SHLD1 DAD1 POMGNT1 CLCA1 NTF3 MSANTD2 IPO8 JCAD ZCCHC7 DNAH5 MGAT3 NFIC TTI2 PPM1J GLT8D2 LEMD2 SMCO3 SLC8A3 GRIP2 CFAP45 SPART LAT2 HNF4G SRMS BTBD9 MPP2 CRHR2 ATP1A1 ZBTB18 ARMC8 FAM124B ODF2 MAPKBP1 FBXO28 GEMIN6 DSG2 SIL1 TAOK1 VPS36 DLGAP3 AFDN RIPOR1 GSX2 FARP1 CNOT6 SLC22A16 LUZP1 CLINT1 SLC39A9 P2RX6 OGFOD1 GLI3 KBTBD12 PCOLCE CKAP4 NDE1 APP KRT20 OSBPL8 HID1 PLCG2 AGA DBT SYT1 HTT ARHGEF28 SCAMP1 DDX20 MYT1L ARIH2 IFT56 NOC3L GAB1 RBM19 DHX8 UCP3 ORC6 PALS1 XYLT1 TCEA2 NCLN THRA ZNF395 FERD3L AICDA NUF2 DRAP1 SEC61A1 SIX3 SLC15A1 FLAD1 TBC1D5 EFEMP1 SMAD1 INPPL1 CHRNA6 IDH1 TMEM140 KPNB1 SRRM3 FBXO15 CHST15 ILF2 OAF VPS16 MCU CLCN3 EIF4B OR51E2 FTCD PREPL MALT1 MTG2 PNO1 LEMD3 CMSS1 PKD2 EPN2 P2RX7 MON1A CASD1 EED APLP2 NAGA SLC34A1 NEURL1B SLIT3 PEX13 TNR TXNDC17 TMEM171 NAB2 COL1A1 GALNT12 AK5 PIERCE1 PRR7 POLR3F SLC27A1 HOXD3 KICS2 SMG1 ZNF326 RAD51 MT-CO1 KAT2B GUCY1A1 VSIG4 TMEM42 TEKT2 CRELD1 RPL11 HPS3 NIPAL3 CCDC93 STK4 NUDT12 ABCE1 POLR1F SLC25A17 DIPK2A LNX2 POLR2F MAN1A1 WBP1 PDP1 CHMP2A ETV6 KIF5B SMPD2 GFRAL C15orf61 MTM1 RHCG TSPAN15 EDEM1 PRSS23 TFCP2 ARMC1 TEKT3 MCMBP PSMA3 GSC C2orf69 TENT5B SPOPL TFDP2 UNC93B1 MYB TMEM209 GPC5 PCNX1 IGSF11 RARA SLC29A4 POU4F3 ERP44 G3BP2 TEF YTHDC1 LMNB2 FOXK1 XRN2 NCF2 P3H4 CLXN ACTR5 RASSF1 SLC12A4 MYO1A PCGF6 CSTPP1 TMPRSS2 USP15 ROGDI SEMA3G NFKBIZ TMEM168 TPX2 DHX35 IVD CUL2 PHYHIP TCAIM RBM45 ORC2 KIFAP3 TMEM62 KCNE3 CD276 DARS1 TBX20 CRTAM KCNE5 RALGPS2 AKAP11 GORAB ACSS1 ARMH3 LIMK2 THPO NTHL1 GRIA4 CDH10 NEK7 PROK1 ANGPT1 MSH2 SEC22B ABCB10 NCOA3 SEC63 MIDEAS RUVBL2 UQCRC1 DSCC1 CKMT2 BLNK NR2C1 IMPG1 MSL2 VPS26B NAAA ELOF1 TGFBI WDR72 PRDM16 ABCD3 PTBP1 MED9 FST ME1 ADGRG5 DNAJC6 MCC RABEPK SACM1L PCSK5 PELI1 BTBD10 OGDHL PRPF3 MRE11 NUCKS1 PRRG1 TRIM33 FHL2 SLC9D1 CBLN2 SLC6A19 GMDS ASB14 CRYBB3 TRHDE IFI35 OIT3 EMX1 NIBAN2 CDK2AP2 HCK HSD17B2 CDK14 THNSL2 INHA NSD3 NXNL2 ATF1 ANKRD34B SLC16A2 CAVIN4 FDXACB1 GTF2A1 FGFR4 AP2A2 DAAM2 RARS1 CCDC18 PDLIM5 ACOT7 IDH2 DPT MYLK HSP90B1 PRKCI ABCB6 IGFBP5 SIN3A SCN2B TANGO6 FA2H SLC24A4 PIGU OPA1 INTS2 DRAM2 TRAF3 CNOT7 HS3ST2 IGFBP4 FAM234B IGF2R IL10 HOXC13 TYRP1 MYO6 C2orf42 TMPRSS15 CBLN4 RBM39 FGL2 EME2 WDR37 PXK HK1 BTBD2 COPS5 ABCA4 CERS2 FLNA BCAR1 USP6NL MTIF2 FMN1 TMEM41B CEP95 ASF1A PPP1R26 TMPRSS3 RAF1 MIX23 NRSN1 CHRDL2 PDPR DOT1L HARBI1 UCK2 NUP88 FARSA G6PC1 TWF2 MAIP1 TFAM RNF114 ZZEF1 CDPF1 KAT6B CEP250 TRPM8 UBE2Z RAP1GDS1 VWF CLDN2 SPO11 SLC7A10 CDIP1 HEPACAM HCN2 TAPT1 FECH SUV39H2 NIN RBM46 ARID1B TIAL1 GCN1 HOXC9 JAM2 CAMSAP1 CPE SYT4 S1PR3 ZBTB46 VPS35 NUB1 PIK3AP1 SMIM19 HHIPL2 STK39 ATXN7 ELP4 PPP1R37 CAND1 PRDM10 ZNF318 SYAP1 RAD9B PIKFYVE HMBS MEF2C PTP4A2 PPFIA1 METTL8 E2F8 PSAT1 ITPRID2 CALD1 BLM GFAP DEAF1 BOC OPN4 ARFGAP3 STK10 HOXA3 CCDC102A ADNP SH3TC1 TATDN1 PTX3 ACBD3 CEBPZ TMEM131L NUDC AIDA SMARCC1 IVNS1ABP SLC4A5 SLC20A1 ARHGAP26 EXTL3 SLC9B2 SNTB2 PCNA STAT3 PPP4R1 GPR183 SMPDL3A TMEM207 LHX8 PHAF1 SNTN SUPT6H CASK DEPDC1 KCNN2 NEU3 HEYL FREM1 MANBA PUM3 AIF1L MSH6 NOA1 YAP1 ARID5A RPAP1 RPP30 DCBLD1 LZIC PARN ESS2 MYOZ1 TFAP2A TRIM35 TMEM50B SKAP2 VTI1B ACVR1 GPR137C MCEE RBSN EXT1 ACSL1 ADAM11 GRIN2C TCN2 SLC6A7 COQ9 CEP44 PLPP2 TOMM70 SHQ1 SLITRK3 ITGA6 AKIRIN2 ANO1 CCDC117 IKBIP SMIM5 TBCCD1 WDR47 MOCOS NFYA SMO MAP3K9 HEY2 ADGRA2 DNTT ACVRL1 TIAM2 HAND2 KAT7 CNOT10 TTLL1 BCAR3 SMARCA2 SLC39A12 LRCH1 PAF1 GOLGA1 OSTM1 UFSP2 FOXK2 RIPK2 CHMP6 MBOAT2 ZNF367 FGG CPA6 HS3ST1 GPX8 PLLP INPP4B KIF3B CTNNBL1 FBXL18 GBF1 CNIH4 GREB1 SIX2 ANKRD46 GEM STAT4 VCL PYROXD1 PLOD1 GJC2 NDUFB9 FABP6 AP3M1 PDHX HAPSTR1 JAK1 FITM2 P2RY6 SPSB4 RANBP1 GKAP1 CHRNG TNRC6C CCNK RIOK3 TK1 RGN CCRL2 MYBBP1A NAF1 CNR2 SUDS3 CREB5 SNAPC3 FANCL EIF3H DMGDH CRIM1 GDA ZNF319 PHAX RUNX1 ZNF827 MRAS BCORL1 DPH1 ARMC9 PMS1 TPBG MAPKAPK3 ACSM5 RAB10 PLS3 MYO9B TRANK1 MAP1A SNX2 RALB ASPHD2 MAP4K5 GIPC1 GABPA SH2D3C NCOR2 DMRT1 FIG4 ZFYVE26 CASKIN2 CREB3L3 RIOK1 MEST SLC38A2 SBNO2 NUP214 NFKB1 METRNL B9D1 CREBRF CAPN13 DTWD2 DLEC1 CAPN3 CDKN2C IL22RA1 ZFAT VAMP4 CNTN6 NDUFS2 LINGO1 NPAS2 POFUT3 MTMR6 TXNDC15 CD9 XPR1 RBM48 ITM2C HELQ NUBP1 CALHM5 NUP107 DICER1 TMA16 CLP1 UBAP1 CACHD1 NEK9 FRS2 MERTK WNT11 TIE1 NDUFAF7 TTC17 STC2 ANKRD16 ADGRB2 CDH18 UTP4 GABPB1 SPNS2 AKAP8L RAVER2 SEC23IP MYOT VEGFA PCDH12 HEPHL1 GRAMD1B ASPA SYNE2 PCNX4 CSDE1 AREL1 RPTOR DLX1 MTMR7 P2RX2 SANBR HECA PRADC1 RIMBP2 CDC42BPB TIMM10 MYCT1 MTA2 METTL15 EDNRB C2CD4C MSANTD1 IAH1 MT-ND1 PRDM6 CLDND1 AXIN1 HSF4 RNGTT CHMP4C FAM8A1 IKZF3 NIBAN1 TRPM2 SEPTIN7 CCNF CRLF1 NKX2-2 MAP2 GCNT4 NTRK1 POLR1E NCAPG LETM1 TUBG1 NABP2 TAB1 HADHB PKNOX2 IRX6 ENTPD5 ATP1B1 CERS3 MSMP BNIP1 EEFSEC AIFM1 GBGT1 PLS1 PRPF8 MSRB3 TFB1M HSD11B2 NET1 SLC43A3 LIPH GSTZ1 LDLRAD4 MAPK9 MAP2K6 GOT1 CSRP3 LRIF1 EFTUD2 KIFBP KCNH4 LYAR TXLNB UBAC2 CRISPLD1 LRRC38 RFC3 KIZ OSBP MRPS11 SART3 MXRA8 DAAM1 ASS1 DDX54 ANGPTL2 FCHO1 SEZ6L CKAP2L ADARB2 ARF6 C1orf115 CDC7 PMEPA1 NAMPT RALA YRDC UBALD2 POLR3C TIA1 TTC21B POGLUT1 DAB1 NCAPH RRM2B UBN1 CRYGN FETUB SPAG6 INTS8 ESPL1 EPHA4 GABRD UGGT2 SLC26A9 EMG1 VEPH1 MYLK3 CD93 SMARCAL1 SS18 DPP4 GABRA4 BICD2 IRF2 CRISPLD2 ELMOD3 GPATCH1 MEIOC ABCA12 ZC3H7A SNRNP35 PDIA3 ADAMTS7 TAGLN3 NMI DHRS7B CTXN2 TSPAN9 C1QL2 RPS6KA6 MED20 HMGCS2 HDC DPYSL4 TMEM14A CITED2 PGAP2 MRPL48 MATCAP2 TMEM237 VAT1 TNNI1 PLCD1 SRC ARHGAP45 SLC24A3 PRP4K MEOX1 SLC36A1 MTRR CLIC4 TWSG1 COL6A2 RPP38 DNMT1 TRAPPC12 RNF126 ISLR ASIC5 FAM184A DDRGK1 DYNC2LI1 MRPL37 STARD5 PHLDB1 GNA13 AGAP1 CCR5 DGKI TELO2 BMP4 MFN1 CHUK ATXN1 SLC10A2 GMFB LRRC58 CPT2 SMG7 YLPM1 SGTA GRID2IP SLC2A2 LRP3 STXBP1 MAEA SCMH1 SAT1 RAB33B MSMO1 PRKCD DHX40 RXRA HACD3 IRF1 RBM6 CSF1R CACYBP SZRD1 BRIP1 NR0B2 CSRP2 NCF4 HAT1 PDSS1 GATB STX17 CRYM CLMP GLP1R APBA1 RARRES1 CAMK2G TBC1D13 RYBP HMMR BRPF1 LZTFL1 ATOSA ZNF207 ABCG1 NOL10 TRIB1
